Paper: PMC11890790
Source: Rummagene, which extracts columns of genes from supplementary tables. Genes are given as human symbols even where the study used another organism, and not in the table's order.

Column: 41467_2025_57562_MOESM1_ESM.pdf-8-Unnamed_0
Genes (29): CTSC, CTLA4, ZEB2, PHACTR2, SEC11A, IL18R1, PAIP2, BCL2L11, ELMO1, DYNLL1, SUGT1, SLC27A2, GRAMD1B, ATXN1, ARPC3, TBC1D4, CD99, GMFG, IRF4, POU2AF1, POMP, BTLA, ICOS, LYST, NMB, ZC3H14, CNIH1, F5, IKZF1

Column: 41467_2025_57562_MOESM1_ESM.pdf-8-Unnamed_3
Genes (29): HECTD1, ZEB2, IQGAP1, PCID2, DOK2, LAMTOR4, CLDND1, TNFRSF9, GLIPR1, GMFG, GLUD1, ATF7IP, ARAP2, ATP6V1B2, ID2, CREM, TNFRSF1B, FBLN7, CTLA4, TGOLN2, AKAP13, ACTR10, CD109, FURIN, SNX9, RSRP1, ADD3, PPP1R12A, CD47
